Gene lists read by software from the paper's tables and supplementary files (Rummagene). Names were converted to human gene symbols, whatever the organism studied; row order is not kept.

Genes (15): ZIC5 FOSL1 TRNP1 CRYBA2 SLC18A1 FSCN1 MUC6 ALDH1L1 KLK10 SEMG1 ZIC2 VNN1 CLDN1 ANXA10 MUC17
Column: v1.xml-Table_1-GeneSymbol

Genes (9): ZIC2 CRYBA2 SEMG1 MUC6 ANXA10 TRNP1 CLDN1 ZIC5 FSCN1
Column: v1.xml-Table_2-A_Individual_Genes

Paper: PMC4941619
